Paper: PMC12906309
Gene lists read by software from the paper's tables and supplementary files (Rummagene). Names were converted to human gene symbols, whatever the organism studied; row order is not kept.

Column: CCS3-20-e70063-s001.docx-0-gene
Genes (741): DOCK5 ARHGAP11A ANTXR1 BARD1 C1orf162 STIP1 DUT AADAT NCAPG2 RASGRF2 GLIPR1 H2AC19 CIT B4GALT6 PIMREG CDC45 ITGB7 CYTH4 TCF19 SCD AARS1 CCNA2 KIF14 TGFBR2 BUB1B ANLN GMNN SCN3A SUPT16H DEPDC1B NDC1 RCCD1 CCDC34 HMGB2 UQCRHL TSC22D3 PTTG1 SCML2 TMEM237 CENPW PRKDC MSANTD3-TMEFF1 H2AC14 TM6SF1 PBXIP1 KIF4B CCR7 KCNK5 JAK3 TRAF1 CTLA4 CHAF1A BRD4 PBK CSGALNACT1 IL10RA SGO1 BRI3BP CEP55 MCM4 ABCD3 CCR8 GIMAP1 ZWINT TROAP PHGDH STK33 RAD21 IARS1 BTLA CHCHD2 USP1 CCNE2 GSAP PSRC1 E2F2 NRN1 MICOS10 CLPTM1L GTPBP4 MCM5 EME1 BLM MCM10 STXBP5L TAGAP POLA1 CCND2 DPP4 PSMC3IP KNSTRN SULT1B1 HMGCR NCAPG FOS KIF23 ELOVL4 CYBRD1 HMGN5 CCT2 NUSAP1 GIMAP1-GIMAP5 CDT1 PLK4 NDST3 PIM1 NFYB CENPM TFRC E2F7 CDCA2 PPM1E CCT5 GGH KLF2 DHFR2 HSPD1 PKMYT1 GPR171 TSPAN13 DHX15 STARD4 SKA3 BRCA1 RIPOR2 FDPS IDH2 CHRNA5 MCM2 FBXO45 TUSC3 GINS4 IGFBP2 IL6ST UQCRC1 XRCC2 RFX8 THEM4 EEF1AKMT1 KLRG1 RANBP1 CCDC138 AURKB H3C10 PRR5L PLEK H2AC16 ENO1 CCT6A IMPDH2 ULBP1 PAAF1 HLA-F CDK2 TOP2A NUP205 PATJ TCP1 CD1A PPAT AOAH GJC1 HILPDA POLE2 PRC1 HLA-DPB1 HDGFL3 SNRPD1 SRGN C4orf46 SUV39H2 ATAD2 POLA2 MELK H3C8 BIRC5 CD44 KPNA2 INPP4B SLC7A11 EPDR1 DSCC1 KNL1 H4C12 DCLRE1A MCM6 TRPS1 CORO1C CHAF1B PRDM1 LBH BMAL2 FERMT2 YPEL2 GIMAP7 TMEM204 CENPF ORC1 EXO1 ACADM JUNB FIGNL1 RMI1 CCDC88A KLRC4 HADH MT1F STIL ATP5F1A VRK1 H3C7 CYLD GINS2 GIMAP4 NLRC5 CTSO VASH2 RAD54L BTG2 AIG1 AUNIP SAMD13 TIMM17A NSD2 OGN MTCH2 SNRPD3 CHEK2 FEN1 ARPP21 SLC7A5 SLC29A1 GRK3 DUSP1 ASPM CDKN2C PGD MED20 STMN1 SOX4 PCED1B NDUFAF1 TRADD CD1E FCRL6 GIMAP8 IL6R CDK6 CEP57L1 JPH1 SPAG5 RCC1 TPX2 H2AC21 ANP32E KCTD3 MPHOSPH6 MZB1 PAICS TRIP13 CEMIP2 CKAP2 SESTD1 SCG5 RPL39L HACD1 PARPBP TMEM63A KLF9 CAPN2 IQGAP3 CD74 HELLS CPS1 GPR137C TACC3 CHD1L LTBP1 MTF2 ARL13B YPEL3 CYTIP ACAT2 TNFSF8 RFC3 KDM1A EIF4E3 DNMT3B STAT4 PHKA1 WDR12 CDKN3 TICRR TSPAN18 RNASEH2A TANC1 FOXM1 FNBP1L AHR IFT56 COXFA4 MFAP1 SAMD3 RBBP8 OIP5 NME1 EZH2 C5orf34 BRIP1 WDHD1 CTSS CKS1B BRCA2 RNF150 H3C15 TGFBR3 SGO2 RCAN3 H1-5 HSPA4L CCDC77 YWHAE TC2N CTPS1 OBI1 CENPU HNRNPH1 PARL DDX39A MYH10 FCMR C18orf54 H2AC11 IL2RB VLDLR CDCA7 FBN1 NREP NASP AGPAT5 EXTL2 TSPAN3 RBFOX2 CCT7 TMBIM1 JAML TXNRD1 MGME1 ATAD5 CASP1 ZBTB38 GM2A NUF2 CCR2 RASGRP2 SPC24 SLIT1 PRIM1 PRR11 CSNK1A1 KLRB1 CENPA MYLIP PTPRK COA7 H3C11 TNFRSF25 AURKA JRKL POLE ADAM22 MT-ND6 MT-ND2 SPOCK2 WT1 KNTC1 E2F8 BCL7A H3C12 ALDH18A1 LITAF ZNF711 PXDN GPRIN3 PRDX5 SUN2 MTHFD1L CDCA7L WEE1 PRDX3 POC1A TIGIT MTFR2 MAD2L1 ALDH1A2 CKAP5 NEIL3 BCAT1 ZNF730 SAMHD1 SUCLA2 SV2A SCCPDH ZC3HAV1L ADA MND1 CENPE BCL11A ESPL1 RACGAP1 FADS1 IFI44L INSIG1 NR4A2 LRRC1 HOOK1 VAT1 CAPG AHNAK CNTLN FKBP4 PSAT1 PDIA6 NFKBIZ SPNS3 ASF1B MTHFD2 TNFRSF21 ICOS ZBED8 FANCA RBM12B USP12 FKBP3 MIS18A ARHGAP11B HHIP POGLUT2 RUVBL2 FBXO43 RNF157 STRIP2 UBE2T ADAM9 CPAP CENPL PPIH FANCI PCNA MTHFD1 SPRED2 DIAPH3 ASRGL1 CDC7 H4C4 FIRRM NELL2 GINS1 ACOT7 GPSM2 BTBD3 RRM2 H2AC4 SLC1A4 SORD CDCA8 MPZL1 LRRC34 GBP5 TTK TXN MRPL2 HCST SKA1 H2AZ1 TIPIN BYSL HNRNPAB HNRNPF SLC16A1 BTG1 PSMC5 TXNIP MCM7 DLGAP5 DMC1 CTNNAL1 LMNB1 CYSLTR1 GPT2 CD27 SYTL3 HS2ST1 FRRS1 PSMA4 RPL7L1 PLK1 INA HLTF VSIG1 MVP CCDC150 FBXO32 CLIC4 S1PR1 CDCA5 DNA2 DYRK3 ARRDC3 RRM1 IKZF3 DYNC2I2 MMS22L H2BC17 MAP3K1 MAP3K20 ATPSCKMT PIK3R3 H1-3 PCDH10 FADS2 RAD51 PINLYP DHFR CCL5 NUP37 POLQ CX3CR1 FASTKD1 LRP12 CDC6 PPP1R1C GBP4 GBE1 ERCC6L MKI67 FABP5 MID1 NEK2 NEMP1 SPC25 SLC2A3 NDUFS6 PDE4B GZMK FH CIP2A SHCBP1 ARMC1 STRBP TNIK MYL6B DEPDC1 NR3C2 GSTCD GBP2 GART IFT81 CDC20 CEP85 NUCB2 CD55 KIF11 AFF2 VANGL1 CEP152 HSD17B6 NCAPD3 TTI2 AHCY DDIAS SCML4 SLC7A1 ZNF695 TMEM67 GINS3 H3C2 IL7R CENPI USP44 MYBL2 CDC25C STK3 CCNB2 GNA15 RAD51AP1 ACBD7 PNRC1 PSMB3 HASPIN TAL1 H2BC11 CKS2 DHCR24 TRABD2A CDH2 LDLRAP1 PRF1 ADHFE1 KLRC4-KLRK1 PCCB H4C2 NLRP1 GEN1 CHEK1 HMGB3 NCAPH KIF15 PCLAF KIF2C ZNF322 SMCO4 NIPA1 TIMELESS FGD6 NRROS SORT1 AMY2A DCBLD2 SMC2 ARHGAP19 KIF18B FANCD2 SORL1 PIM2 S1PR3 FLT3LG IDH1 ORC6 MAML2 ECT2 YARS1 AK5 RUMY2 HMMR ZNF443 MLEC NDC80 CENPN JADE3 MCM3 HNRNPR TNFRSF10D UCK2 PEX5L CKAP2L UBE2C HMGCS1 NDUFA13 SSRP1 CEP128 WDR62 PTK7 FANCG TARS1 SESN3 KIF4A MKRN3 CCNF KIF20A CCNB1 HNRNPM HJURP DNTT LBR MED12L MREG PIK3IP1 P2RY10 TRIM22 LRRN3 KIFC1 FAT1 PARD3 MSH5 NUP107 DYRK2 RASSF8 ANKRD50 TYMS BUB1 HIRIP3 CENPO MNS1 CLSPN NETO2 PRKAR2B DTHD1 ZGRF1 INTS2 MAP1A HENMT1 ESCO2 DDX50 CDC25A FANCL GGCT DSC1 H4C1 TSPAN7 DYNLL1 QPRT GTSE1 CD37 TEX30 INTS7 ZNRF1 PSMD14 KLF3 DTL FANCB TNFRSF10A PHOSPHO2 LONP1 UNG SLFN12L PLCH1 EPHA4 CLCN3 CDK1 CDCA3 ADGRA3 TFDP2 POLR3G GPR15 WDR77 MID2 MYB CHRNA3 KIF18A PLS1 H4C13 CA8 CD1B TXK DCUN1D5 KIF24 SMC4 IPCEF1 GXYLT2 ZNF670
